Source: Rummagene, which extracts columns of genes from supplementary tables. Genes are given as human symbols even where the study used another organism, and not in the table's order.

Genes (13): LOX, DES, PCNA, EGF, REL, CD44, HGF, FAS, JUN, STAT3, APC, FOS, STAT1
Column: 12859_2023_Article_5539.nxml--A
Caption: positives, with the remaining two discoveries being false positives because of semantic ambiguity (Table **5**)  Application of SKiM to a closed search problemTumorigenesisCD44FASRELJUNFOSHGFSTAT1APCSTAT3LOXDESPCNAEGF

Genes (14): REL, STAT1, APC, STAT3, AHR, HGF, FAS, DES, EGF, CD44, LOX, JUN, FOS, PCNA
Column: 12859_2023_5539_MOESM2_ESM.xlsx-Table_5-Unnamed_8
Caption: five discoveries was not significant (B-C p-value of 0.17) (Table 3; see Additional file **2**)  Additional file 2. Supplemental Tables

Paper: PMC10619245
